Source: Rummagene, which extracts columns of genes from supplementary tables. Genes are given as human symbols even where the study used another organism, and not in the table's order.

Genes (833): ABCA8, ABCG2, ABI1, ABI2, ABLIM1, ACBD3, ACSL1, ACSL3, ACVR1, ACVR2B, ADAM10, ADAMTS9, ADGRF5, AEBP2, AFAP1, AFF1, AGA, AGAP1, AGGF1, AGO3, AGPAT3, AGPS, AHNAK2, AKAP12, ALDH1A1, ALPK3, ANGPT2, ANGPTL2, ANKH, ANKLE2, ANKRD1, ANKRD17, ANP32A, ANP32E, ANTXR2, ANXA1, ANXA2, ANXA4, AP1M1, AP5M1, APBB2, APP, AQR, ARGLU1, ARHGAP18, ARHGAP26, ARHGAP28, ARHGAP29, ARHGEF7, ARID4A, ARL1, ARL4C, ARRB1, ASAP2, ASCC3, ASPH, ATAD2B, ATAD3B, ATF6, ATF7IP, ATG12, ATG14, ATG7, ATMIN, ATP11B, ATP11C, ATP2B4, ATP6V0A2, ATP8B1, ATP9A, ATRX, AXL, BACE2, BBX, BCAT1, BCL2, BGN, BICD1, BICD2, BMPR2, BNIP3L, BRD3, BTBD7, BTF3L4, C1orf21, CACNA2D1, CACUL1, CALCRL, CALM1, CALU, CAMK2N1, CAND1, CAV1, CAV2, CBR4, CBX1, CBX3, CCDC117, CCDC25, CCDC50, CCDC71L, CCDC80, CCDC88A, CCL2, CCN2, CCND1, CCNJL, CCNY, CCSER2, CD109, CD44, CD47, CDC42BPA, CDC42EP5, CDC50A, CDH13, CDH5, CDK13, CDKN1B, CDYL2, CELF2, CEP120, CEP126, CEP68, CERK, CERT1, CFAP54, CGGBP1, CGNL1, CHD6, CHST15, CHST7, CIRBP, CLCN3, CLDN11, CLDN5, CLEC16A, CLSPN, CNIH1, CNIH4, CNN3, CNOT6L, CNOT7, COL18A1, COL4A1, COL4A2, COL5A1, COL8A1, COLEC12, COMMD2, CPD, CPSF6, CRBN, CREB1, CREG2, CRIP2, CRNKL1, CRYBG1, CSGALNACT1, CSNK1G3, CSNK2A1, CTBP2, CTC1, CTNNA1, CTNNB1, CTSC, CTTNBP2NL, CYFIP2, CYRIA, CYRIB, DACH1, DAPK1, DAZAP1, DDHD1, DDX10, DENND4A, DHX36, DIAPH2, DIP2A, DIP2B, DIP2C, DIPK2B, DKK3, DLC1, DNAJC21, DNM2, DNMT3A, DOCK1, DOCK4, DOCK5, DPP8, DPY19L4, DPYSL2, DPYSL3, DST, DUSP4, DYNC1I2, ECHDC1, EDEM1, EEF1A1, EFCAB14, EFHD2, EFNA5, EFR3A, EGFL7, EGLN1, EIF1AX, EIF3F, EIF4H, ELK3, EMC10, EMCN, ENAH, ENY2, EP400, EPB41L2, EPB41L5, EPHB2, ERCC1, ERO1A, ERP44, ESYT2, ETS1, EXOC5, EXT1, FAM107B, FAM114A1, FAM120C, FAM124A, FAM149B1, FAM199X, FAM91A1, FBN1, FBXL3, FBXO30, FBXO5, FBXW7, FBXW8, FER, FEZ2, FGD5, FGF2, FHL2, FKBP10, FKBP7, FLNB, FLOT2, FLRT2, FLT1, FMNL3, FN1, FNBP1L, FNDC3B, FRMD4A, FRMD4B, FRS2, FRY, FYN, FYRD1, GAB1, GABPA, GALNT7, GATA6, GATAD2A, GDAP2, GFOD1, GIMAP4, GIMAP8, GIT2, GLCE, GLG1, GMPS, GNAQ, GNB1, GNG11, GNS, GOLGA8A, GPAT3, GRB10, GRK5, GRSF1, GSK3B, GSPT1, GSTK1, GTF2A1, GTPBP2, H2AC6, H2AX, H2BC4, H2BC5, HCFC2, HDAC2, HDAC8, HEBP2, HECTD1, HECW2, HELZ, HES1, HEY1, HHIP, HIC1, HIP1, HIPK3, HLA-E, HMGA2, HMGB1, HMGB3, HMGN5, HMOX1, HNRNPD, HNRNPH3, HNRNPU, HP1BP3, HS6ST3, HSPA1A, HSPA4, HSPG2, HSPH1, IDH2, IFT54, IGF1R, IGF2BP1, IGF2BP3, IGFBP7, ILF3, INHBA, INPP4A, INSIG1, IPO5, IPPK, IRF2BP2, IRF6, ITGA6, ITGB8, ITPKB, ITPRID2, ITSN1, JAM3, JCAD, JMY, KANK2, KATNAL1, KDM5A, KDM7A, KDR, KIAA0930, KIAA1143, KIAA1549, KIAA1549L, KIAA1671, KIF22, KIF3C, KIRREL1, KLF12, KLHL4, KLHL42, KLHL5, KMT5B, KPNA1, KRT7, L3MBTL3, LAMA4, LAMB2, LAMC1, LARP4, LARP4B, LASP1, LCOR, LCORL, LDB2, LENG8, LHFPL2, LIG3, LIMCH1, LIMS1, LIPG, LNPEP, LOX, LPP, LRP8, LTBP3, LYPD1, LYVE1, MACF1, MAN1A1, MAN1A2, MAN2A1, MAP3K7, MAP4, MAP4K4, MAPK14, MAPK8, MAPK9, MAPKAP1, MBOAT2, MBOAT7, MCCC2, MECOM, MECP2, MED13, MED13L, MED28, MEDAG, MEF2C, METTL9, MEX3C, MFN1, MFSD8, MGAT1, MIA3, MIB1, MINDY2, MIS18BP1, MKNK2, MLXIP, MMAA, MMRN1, MPHOSPH8, MPRIP, MRFAP1, MRPL19, MSRB3, MTA3, MTARC2, MTCL2, MTSS1, MTUS1, MYH10, MYH9, MYLK, MYO10, MYO1B, MYO5A, MYO5C, MYO6, NAA30, NAB1, NAMPT, NAP1L1, NAV1, NAV3, NCBP3, NCOA7, NCOR2, NDFIP1, NDFIP2, NDST1, NEDD4L, NEDD9, NEXN, NF1, NFIA, NFIB, NFIC, NID1, NIN, NISCH, NOL7, NOM1, NOP2, NPTN, NR2C2, NRDE2, NREP, NRG1, NRP1, NRP2, NSUN4, NT5DC1, NUCKS1, NUDT4, NUDT5, NUFIP2, NUMB, NUP214, NUP58, ODF2L, OPA1, OSBPL10, OSBPL2, PABIR2, PACS2, PAFAH1B2, PAIP2, PALS2, PAWR, PBX3, PCDH10, PCDH7, PCDH9, PCM1, PCNX1, PDCD6IP, PDCL, PDE10A, PDE12, PDE4DIP, PDGFB, PDS5B, PECAM1, PFKL, PHF20, PHF20L1, PHLDA1, PIAS1, PIEZO2, PIGK, PIK3C3, PIKFYVE, PITPNA, PJA2, PLAT, PLD1, PLEC, PLEKHA3, PLEKHG1, PLEKHG2, PLOD2, PLXNA2, PLXND1, PNRC1, POLI, POLR1D, POMT2, PPFIBP1, PPIG, PPM1A, PPM1F, PPP1R15B, PPP2R1B, PPP2R5E, PRCP, PRDM11, PRDM2, PREX2, PRKD3, PRPF38A, PRRC1, PSEN1, PTCHD4, PTEN, PTGFRN, PTMS, PTP4A1, PTP4A2, PTPN21, PTPN4, PTPRB, PTPRD, PTPRE, PTPRG, PTPRM, PTX3, PUM2, PUS7, PXDN, PXN, QKI, QSOX1, RAB10, RAB11A, RAB2A, RAI14, RALA, RANGAP1, RAP1A, RAPGEF5, RAPH1, RASAL2, RBFOX2, RBL2, RBM17, RBM25, RBM26, RC3H1, RECK, REEP3, REEP5, RER1, RERE, RESF1, RETREG2, RGMB, RGS12, RGS3, RHOBTB1, RHOQ, RIF1, RIN2, RIOX2, RIT1, RMDN1, RNF14, RNF180, RNF19A, RNF44, RO60, ROCK2, RPL15, RPL22, RPLP1, RPS15, RPS19, RPS23, RPS6KA3, RRP15, RSAD1, RSBN1, RSBN1L, RTN3, RTN4, RUNX1, RUNX1T1, RWDD1, SAMD4A, SAP30L, SAT1, SAV1, SCAF11, SCARB2, SDCBP, SEC62, SEC63, SENP6, SEPHS1, SEPTIN11, SEPTIN2, SERBP1, SERPINB9, SESN3, SESTD1, SET, SETBP1, SF3B1, SGCB, SH3BGRL, SH3BGRL2, SH3BP5, SH3GLB1, SIPA1L2, SKAP2, SLAIN2, SLC12A2, SLC25A37, SLC25A46, SLC25A53, SLC35F5, SLC39A11, SLC43A2, SLC44A1, SLC44A2, SLC4A7, SMAD6, SMARCA1, SMARCA5, SMARCC1, SMIM12, SMURF2, SNAP29, SNCA, SNRK, SNX1, SNX13, SNX18, SOAT1, SOS1, SPARC, SPAST, SPATS2L, SPCS3, SPTBN1, SPTLC2, SQSTM1, SREK1IP1, SRGAP2, SRGN, SRI, SRP14, SRPK2, SRPX2, SRSF10, SRSF5, SRSF6, SRSF7, ST13, ST6GALNAC3, ST8SIA4, STARD13, STAT1, STAT3, STC1, STK17A, STK38L, STX12, STXBP1, STXBP3, SUDS3, SUGT1, SULT1B1, SUPT7L, SVIL, SWAP70, SYNE3, SYNPO, TACC1, TAF15, TANK, TAPBP, TASOR, TBC1D15, TBC1D8B, TBCK, TBX18, TCEA2, TCEAL8, TCF19, TCF4, TCF7L1, TCFL5, TES, TET3, TFDP2, TFPI, TGOLN2, THAP12, THSD4, TIAL1, TJP1, TJP2, TLE1, TM2D2, TM9SF3, TMCC1, TMEM106B, TMEM127, TMEM183A, TMEM200A, TMEM200C, TMEM248, TMEM59, TMOD3, TMX3, TNIK, TNKS, TNPO1, TNS1, TOLLIP, TOR1A, TOR1AIP2, TP53, TP53BP1, TRA2A, TRAK1, TRIM24, TRIM33, TRIM44, TRIM56, TRIP12, TRPC4AP, TSC22D1, TSC22D2, TSLIG2, TSLIG3A, TSPAN14, TSPAN18, TSPYL2, TTC14, TTC3, TUBB6, TULP4, TUT7, TXNL1, TXNRD1, TYW3, UACA, UBASH3B, UBE2B, UBE2I, UBE2K, UBFD1, UNC13B, UQCRB, USP14, USP3, USP47, USP6NL, USP9X, UTRN, VAMP4, VAPA, VEPH1, VEZT, VGLL4, VPS13A, VPS13B, VPS13C, VWF, WAC, WAPL, WASF2, WDFY3, WDR1, WDR26, WDR36, WIPF1, WSB1, WWTR1, XIRP2, YTHDF1, YWHAB, YWHAZ, ZBTB1, ZBTB37, ZBTB44, ZC3H6, ZDHHC14, ZDHHC2, ZDHHC9, ZEB1, ZFAND5, ZNF148, ZNF185, ZNF264, ZNF280D, ZNF326, ZNF467, ZNF516, ZNF623, ZNF654, ZNF677, ZNF706, ZNF84, ZRANB2
Column: mmc2.xlsx-Table_S1-geneID

Paper: PMC13330067
